Paper: PMC7519921
Source: Rummagene, which extracts columns of genes from supplementary tables. Genes are given as human symbols even where the study used another organism, and not in the table's order.

Column: 439_2020_2191_MOESM2_ESM.docx-1-Gene
Caption: Supplementary file2 (DOCX 18 kb)
Genes (20): BAHCC1, C4orf17, DNAH11, GPC1, HAND2, HAUS8, HBS1L, IFIT3, KIF2C, MSTO1, MYLK, PDE2A, PLA2G4C, RFK, TMEM119, UGT2B7, ULBP2, VN1R4, ZNF589, ZNF814

Column: 439_2020_Article_2191.nxml--Gene
Caption: These 29 selected variants were then validated in a larger cohort composed of **7**  Main candidate variants associated with Baka Pygmies’ short statureSHISA5HYAL2ABCC12DIRAS3DIRASSTX3PLA2G4CDBTGPR116
Genes (8): ABCC12, ADGRF5, DBT, DIRAS3, HYAL2, PLA2G4C, SHISA5, STX3
